Paper: PMC5629548
Gene lists read by software from the paper's tables and supplementary files (Rummagene). Names were converted to human gene symbols, whatever the organism studied; row order is not kept.

Column: 12859_2017_1799_MOESM1_ESM.xlsx-Table_S1-Unnamed_5
Genes (11): AKT1, BAX, BCL2, BIRC5, CDH1, EGFR, EPHB2, MYC, SRC, TP53, VEGFA
